Source: Rummagene, which extracts columns of genes from supplementary tables. Genes are given as human symbols even where the study used another organism, and not in the table's order.

Genes (24): ATOX1, CBS, CBX5, CSTB, EEF2, HDGF, HNRNPA3, LCP1, MYH9, PCBP1, PCNA, PIGL, PLS3, PRDX3, PSME2, PTAR1, RPLP0, RPS3, RPSA, SERBP1, TUBA1B, TUBB, UCHL1, VIM
Column: CB-OLF-D6CB00166A-s003.xlsx-Cysteine_Site-Unnamed_1; CB-007-D6CB00166A-s003.xlsx-Cysteine_Site-Unnamed_1

Paper: PMC13455793
